Paper: PMC2529339
Source: Rummagene, which extracts columns of genes from supplementary tables. Genes are given as human symbols even where the study used another organism, and not in the table's order.

Column: 1471-2199-9-69.nxml--Gene_abbreviation
Caption: Germany for investigated genes (Table 1) were selected using ProbeFinder assay design tool (Table **2**)  Characteristics of used primers; LNA probes and amplicon sizes in reverse transcriptase-polymerase chain reaction reactionACTBARF1CANXG6PDGAPDHGNB2L1GPS1PSMB2PSMD2RPL32INFGCCL2
Genes (11): ACTB, ARF1, CANX, CCL2, G6PD, GAPDH, GPS1, PSMB2, PSMD2, RACK1, RPL32
